Paper: PMC7524747
Source: Rummagene, which extracts columns of genes from supplementary tables. Genes are given as human symbols even where the study used another organism, and not in the table's order.

Column: 41598_2020_72410_MOESM3_ESM.xlsx-TableS8_Brain-Gene
Caption: liver appeared to have a steeper slope than from the brain, (Fig. 2A,B; Table **S1**)  Supplementary file3
Genes (124): AMPH, RBM3, COPS4, CDC37, ACSL6, DLD, MYH10, SDHB, RAB3A, ARSA, NEFL, SPTBN1, ALDOC, P4HB, CD81, ACAD9, DHX9, CHMP5, MIF, EFHD2, PYGM, PSMD9, CALM1, CAPZB, HSPA9, PPME1, SIRPA, PPIA, NEFM, MYEF2, ADH5, SORBS3, BSN, CLIC4, TLN1, ACTB, BPHL, GRIK4, VAT1, PGAM2, CPT1A, CDIPT, SYN1, FABP7, PRDX1, PCBP2, COTL1, TTYH1, DBNL, HK1, PCP4, SYT1, ATP5PF, AP1B1, AP2A1, PPIB, PCCA, STX1B, SRSF2, MT-CO2, HGS, PGK1, PGM1, RAB3C, ARF5, CALB2, RHOC, EHD3, NCAM1, ACTA1, DLG2, ADD2, HNRNPC, GFAP, COX5B, QDPR, CDC42EP4, ACTN4, SYT2, H1-0, WASF1, PSMD3, MPC1, GNAO1, SV2B, CRYM, DPP6, MYO6, HAGH, CAMKV, RTN4, NRCAM, GRIK5, MYH9, GSTM1, PDIA3, HDGF, PABPC1, BCAP31, STIP1, DDX17, PAK1, ACTN1, LDHB, ROCK2, PAK3, DNM2, CAP2, RIDA, NEFH, ARF3, HPCA, KCND2, AIMP1, ARPC2, ATP6V1F, ELAVL1, LIN7C, PLCB1, GPD2, MAP1B, FMNL2, ATP5PO, MYL9

Column: 41598_2020_72410_MOESM3_ESM.xlsx-TableS8_Lung-Gene
Caption: liver appeared to have a steeper slope than from the brain, (Fig. 2A,B; Table **S1**)  Supplementary file3
Genes (102): ACTA1, CMC2, PYGB, KRT8, LMNB2, HK1, MYH9, ACTB, C1QBP, KRT7, PGM1, QDPR, FBLN1, PGM5, PGM2, TLN1, KPNB1, EHD4, CDIPT, SCRN3, SPTBN1, GSTM1, PA2G4, POMC, PDIA3, PTGIS, FUS, PFDN2, ILK, ARF3, STX12, PPIA, GSTP1, ACAT1, ANXA2, ACTG1, ARF1, CNPY2, GSTM2, HADHA, VSX2, RAP1B, MSRA, LPP, ARF4, CKAP4, ANXA6, ARF5, CLIC5, HMGB1, EHD2, EHD1, GSTO1, PCCA, GPD2, PDIA4, ACADL, TKT, CISD1, EHD3, LMNA, SYK, MYO1C, RAB1A, ETFA, LYN, SF3A3, TRIM28, LMNB1, KIFAP3, XDH, TJP2, MAP4, PABPC1, CAP1, TPM3, UBA1, RACK1, PRDX5, RSU1, HM13, HDGF, FLNA, BCAP31, HMGB2, EEF2, PRPS2, PSMD3, G6PD, DEK, DCTN2, MPI, NACA, RRAS2, PPIB, SAE1, BLMH, CALM1, PSMD6, PGK1, ACTN1, SQOR

Column: 41598_2020_72410_MOESM3_ESM.xlsx-TableS8_Spleen-Gene
Caption: liver appeared to have a steeper slope than from the brain, (Fig. 2A,B; Table **S1**)  Supplementary file3
Genes (153): C6orf58, PPP5C, GGT5, RAP1B, HMGB1, G6PD, CDC37, PLD4, BLVRB, ELAVL1, LAMP1, LGMN, PRDX6, ANXA6, ILK, PMM2, EEF1A1, CASP3, DEK, LMNA, FNTA, SMG7, RTCB, ACLY, ANXA2, XPO1, ACAP2, EHD3, ACOT9, SRRM1, TPP1, ARL8B, PRDX1, HNRNPU, F13A1, SAMM50, CTSA, GSTM5, CDC5L, PPP1CB, MRI1, KNG1, STIP1, SRSF2, CPT1A, ACTB, UBA3, ALDOC, TYRP1, GHITM, EVL, EIF3A, CELA1, S100A6, TPM3, POMC, ILF2, APMAP, ARPC2, ADA, ECI1, SAE1, GPX1, BIN2, HNRNPD, ACTA1, NOP56, LMNB1, ACADS, TCEA1, CD47, CSRP2, FLNB, SMARCB1, TKT, ARF5, SFXN1, MYH9, PZP, FLNA, ANXA11, DCTN2, PRMT1, PARK7, RBM3, HCLS1, SRSF7, TPD52L2, CAPG, SSBP1, KPNB1, GATM, UBA5, AP2B1, AP1B1, MAP4, CTRB1, MRS2, SNX2, LETM1, CCT6A, ACTN1, GANAB, NONO, SMC3, SFPQ, HADHA, FUBP1, MZB1, RAB1B, EHD4, CALM1, PHB2, PGAM1, BUB3, SNX5, AGO2, ATP5PO, PGK1, PSMD7, ACADL, RHOA, DHX9, PLCG1, ACAT1, U2AF2, DPP3, PSMD3, ARPC5, UQCRC1, GFPT1, PGAM2, EFHD2, PGM2, RAB1A, ACTG1, LASP1, DHX15, RAB14, H1-0, LDHA, RRAS2, CYCS, DOCK2, APOA4, HDAC1, VDAC3, HMGB2, ALDOA, HNRNPM, NID1, TRIM28, SACM1L
